Paper: PMC5596370
Source: Rummagene, which extracts columns of genes from supplementary tables. Genes are given as human symbols even where the study used another organism, and not in the table's order.

Column: 1415-4757-gmb-1678-4685-GMB-2016-0249.nxml--Gene
Caption: in 12 genes were identified from the proband by analysis of the WES data (**Table 1**)  Candidate mutations of the SZMRX family identified by whole exome sequencing#GALEIDUA|SLC26A1NDST1SLC17A5AHI1TGDOCK8FANCCABCC8SLC35C1TMEM216KMT2DTSC2CTSA|PLTPCOL18A1|MIR6815GDI1
Genes (13): TSC2 NDST1 SLC35C1 GALE SLC17A5 AHI1 TMEM216 DOCK8 GDI1 FANCC KMT2D TG ABCC8
